Paper: PMC8080595
Gene lists read by software from the paper's tables and supplementary files (Rummagene). Names were converted to human gene symbols, whatever the organism studied; row order is not kept.

Column: 41598_2021_88492_MOESM1_ESM.docx-0-Assay_Target
Caption: Supplementary information
Genes (35): ADORA2A, ADRA1A, ADRA2A, ADRB1, ADRB2, AR, AVPR1A, CCKAR, CHRM1, CHRM2, CHRM3, CNR1, CNR2, DRD1, EDNRA, HRH1, HRH2, HTR1A, HTR1B, HTR2A, HTR2B, HTR3A, INSR, KDR, LCK, MAOA, MT-CO1, MT-CO2, OPRD1, OPRK1, OPRM1, PDE3A, ROCK1, SLC6A3, SLC6A4
